Paper: PMC11928865 (part 1 of 3)
Source: Rummagene, which extracts columns of genes from supplementary tables. Genes are given as human symbols even where the study used another organism, and not in the table's order.

Column: mmc4.xlsx-intersecting_peaks-Unnamed_10; mmc4.xlsx-intersecting_peaks-Unnamed_11
Genes (141): ADAP1 ANKRD26 ANKRD44 ARHGAP25 BANK1 BCOR BFSP2 BHLHE40 BPHL CAAP1 CALM2 CASP8 CCL3 CCR7 CDKN1B CEP128 CLEC2D CNBD2 COA1 CSNK1A1 CTSC CXCR4 DDX18 DENND10 DENND5A DHDDS DHFR2 DSTYK ECE1 ELK3 ERAP1 ERVK3-1 FAM193A FASTKD4 GBA1 GDF15 GNAS GRPEL2 HDAC7 HECTD1 HINT1 HLA-DMB HMGN4 HSPD1 IDI1 IKZF2 IL10 IL16 INTS5 INTU IRF2 ISG20 ISY1 ITGAL ITGB3BP ITM2C JAK1 JMJD1C KCNIP2 KDM2B KLF12 LDLRAD4 LY9 LZTFL1 MAP1LC3B2 MDM2 MFSD8 MGAT5 MOB3A MRPS31 MTUS1 NCF2 NCOA1 NME1 OMA1 PARP2 PIK3C2A PIK3CG POLI POMP PPCDC PPIL3 PRDM1 PRKRIP1 PTCH1 PWP1 RANBP2 RASGRP3 RCC1 RCOR3 RFFL RGS3 RHEB RPL29 RPS27 SCAND1 SEC23B SELPLG SEPTIN2 SLA SLC25A46 SLC6A6 SNRPB SP100 ST3GAL1 STAT1 SUB1 SYNCRIP SYNE2 SYTL3 SZRD1 TBC1D1 TBC1D19 TBC1D2 TBCD TBPL1 TFEB TG THADA TIMM8B TMEM222 TMEM229B TMEM243 TMT1A TNFRSF17 TNFSF14 TNIP2 TPR TSLIG3B TSSC4 UBALD2 UHRF2 USPL1 UTP3 UTRN VIM WDR31 WDR4 ZBP1 ZBTB18 ZEB2

Column: mmc5.xlsx-EBNA3a-Unnamed_14
Genes (1953): A4GALT AAAS AAK1 AATF ABAT ABCB1 ABCB8 ABCC10 ABCF3 ABHD17A ABHD18 ABHD5 ABR ABRACL ABRAXAS1 ACAD10 ACAT1 ACD ACOX3 ACOXL ACSL1 ACSS1 ACTN4 ACTR2 ACTR3 ACVR2A ADA ADA2 ADAM10 ADAM8 ADAP1 ADAT1 ADAT2 ADCK5 ADD1 ADGRG1 ADH5 ADIPOR2 ADK ADRA2B AFF3 AFF4 AFG2B AGPAT3 AICDA AIRIM AK3 AKAP13 AKAP6 AKIRIN1 AKIRIN2 AKR1B15 ALAS1 ALDH1L2 ALDH3A1 ALDH3A2 ALMS1 ALOX12B AMDHD2 AMPD3 AMZ1 AMZ2 ANAPC4 ANAPC5 ANKLE2 ANKMY2 ANKRD10 ANKRD11 ANKRD13B ANKRD26 ANKRD37 ANKRD44 ANO8 ANXA2R ANXA4 AP1M1 AP1S3 AP2A2 AP3B1 AP3M2 AP3S2 AP5S1 APAF1 APBB1 APBB2 APIP APOBEC3B APP APTX AQP3 ARF4 ARF6 ARHGAP12 ARHGAP17 ARHGAP24 ARHGAP25 ARHGAP26 ARHGAP31 ARHGAP45 ARHGEF12 ARHGEF7 ARID1B ARID2 ARID5A ARK2N ARL6IP6 ARPC1B ARPC2 ARPC4 ARSB ARSG ART3 ASAH2B ASB13 ASB2 ASB6 ASB8 ASCC1 ASH2L ASPHD2 ASXL1 ASXL2 ATAD3A ATAD3B ATF7IP ATG101 ATG16L1 ATG5 ATG7 ATL3 ATM ATN1 ATOSA ATP13A1 ATP2A2 ATP5ME ATP6V1D ATP6V1G1 ATP6V1H ATPAF2 ATRN ATXN7L2 AUTS2 AZI2 B3GALNT2 B4GALT4 B4GALT6 BAG6 BANK1 BANP BAP1 BAX BAZ2B BCAS4 BCKDHB BCL11A BCL2 BCL2L1 BCL2L11 BCL7A BCL7B BCL9L BCOR BEND3 BFSP2 BHLHE40 BICRAL BID BIRC2 BLK BLOC1S4 BMP2K BMP4 BNIP1 BOD1 BPHL BRAT1 BRD2 BRD9 BRF1 BRF2 BRK1 BRMS1 BRMS1L BROX BRSK2 BRWD1 BTAF1 BTBD2 BTF3 C11orf96 C12orf42 C12orf57 C15orf40 C17orf58 C17orf67 C18orf21 C1QBP C1orf159 C1orf216 C1orf53 C2CD4A C6orf52 CAAP1 CABIN1 CABLES1 CACHD1 CACNB3 CADM1 CALCB CALCOCO1 CALR3 CAMK1D CANT1 CAPN1 CAPN15 CAPZA2 CARMIL1 CASC3 CASD1 CASP6 CASP7 CASP8 CASTOR1 CATSPERD CAV1 CBFB CBL CBX1 CBX4 CCDC102A CCDC124 CCDC13 CCDC134 CCDC150 CCDC167 CCDC33 CCDC51 CCDC87 CCDC88A CCDC88B CCHCR1 CCL3 CCL5 CCNC CCNI CCNJ CCNT1 CCNYL1 CCR5 CCR7 CCSER2 CCT6A CD101 CD19 CD24 CD38 CD47 CD55 CD79A CD86 CD96 CDC25A CDC34 CDC37 CDC37L1 CDC42SE2 CDCA5 CDCA7 CDHR3 CDK11A CDK11B CDK12 CDK17 CDK6 CDK7 CDKN1B CDKN2A CDKN2C CDKN2D CDPF1 CDRT4 CDS2 CDYL CEBPG CENPT CENPU CEP128 CEP152 CEP170 CFAP20DC CFDP1 CFHR4 CFLAR CGN CHAC1 CHCHD4 CHD1 CHD1L CHD7 CHD9 CHERP CHLSN CHMP2B CHMP4A CHMP5 CHMP7 CHP1 CHST15 CHST2 CHSY1 CIAO2B CIAO3 CIB1 CKS2 CLASP2 CLCC1 CLCN3 CLEC2D CLEC7A CLHC1 CLK4 CLPB CLPTM1L CLTA CMPK2 CMTM7 CNBP CNDP2 CNOT1 CNOT2 CNOT6L CNPPD1 CNPY2 CNPY3 COA1 COA7 COL4A1 COL4A3 COMMD10 COMMD3-BMI1 COMMD6 COP1 COPG1 COQ2 CORO1C CORO6 CORO7-PAM16 COX20 COX5B COX7A2 CPAP CPEB2 CPNE3 CPSF7 CRACR2B CRADD CRAMP1 CREB3L2 CREB3L4 CREBZF CREM CRIM1 CRK CRLF1 CRTAP CRTC1 CSNK1A1 CSPG5 CTBP1 CTDNEP1 CTNNAL1 CTSZ CTTN CTTNBP2 CTU1 CUEDC1 CUL2 CUL4A CUTA CUX1 CXCR4 CYB5D1 CYB5R2 CYB5R3 CYBA CYP3A4 D2HGDH DAD1 DAPK1 DBNL DBR1 DCAF1 DCAF12 DCAF13 DCAF16 DCAF17 DCBLD1 DCLRE1C DCP1A DCTD DCTN5 DDHD1 DDIT4 DDR2 DDX21 DDX23 DDX28 DDX46 DDX51 DDX56 DDX59 DDX6 DDX60 DEF8 DEK DENND10 DENND1B DENND2D DENND3 DENND4B DENND4C DENND5A DENND5B DENND6A DET1 DFFA DFFB DGCR2 DGCR8 DGKD DGKZ DHDDS DHRS3 DHX30 DHX32 DHX34 DMAC1 DMD DMXL1 DMXL2 DNAH10 DNAH7 DNAI1 DNAJB6 DNAJC11 DNAJC18 DNM1 DNM1L DNPEP DOCK10 DOCK8 DOK1 DORIP1 DPAGT1 DPH6 DPY19L4 DRAM1 DSG2 DSN1 DST DSTYK DTWD2 DTYMK DUSP10 DUSP16 DUSP4 DUSP5 DUSP6 DYM DYNC1LI1 DYNLL2 DYNLRB1 DYNLT1 DYRK1A DYRK1B DYRK2 E2F3 EARS2 EBAG9 ECD ECE1 EDEM2 EFCAB13 EFCAB14 EFHC1 EGLN1 EGR2 EHD1 EHD4 EIF2AK1 EIF2AK4 EIF2D EIF2S1 EIF2S2 EIF2S3 EIF3D EIF4E ELF1 ELK3 ELK4 ELL3 ELOA ELOB ELOVL1 ELOVL5 ELP6 EMC9 EML1 EML5 EMP3 ENHO ENO1 ENOSF1 ENOX1 ENTPD4 ENY2 EOGT EPB41L2 EPC2 EPHB6 EPS15L1 EPS8 ERAP1 ERBIN ERC1 ERCC5 ERF ERICH6 ERLIN1 ERN1 ERP44 ESCO1 ESR1 ESRRA ETFDH ETHE1 ETV3 EVI5 EVL EXOC2 EXOC8 EXOG EXOSC3 EXOSC8 EYA3 EZR FAAP100 FADD FADS1 FAF1 FAM107B FAM135A FAM193A FAM20B FAM222A FAM234A FAM3C FAM47E FAM53B FAM89A FAN1 FANCC FBRSL1 FBXL14 FBXL15 FBXL17 FBXL19 FBXL3 FBXO10 FBXO16 FBXO3 FBXO45 FBXW11 FBXW5 FCHSD2 FCRL4 FCRL5 FEM1A FEN1 FGF2 FGF9 FHIP2A FIBP FIGNL1 FIP1L1 FITM2 FKBP5 FLI1 FMC1-LUC7L2 FMNL3 FNBP4 FNDC11 FNIP2 FNTA FOSB FOSL2 FOXC1 FOXK1 FOXO3 FOXP1 FOXP4 FRA10AC1 FRAT2 FRMD6 FSD2 FSTL3 FUS FUT8 FYN GABPB1 GAK GALC GALM GALNT3 GALNT5 GALNT6 GALR2 GAMT GAPVD1 GAR1 GARNL3 GART GBE1 GBF1 GBP3 GCAT GCFC2 GCHFR GCLC GCNT1 GCNT4 GDF15 GEMIN2 GET3 GFI1 GFOD1 GGPS1 GINS1 GJA3 GLI3 GLIPR2 GLT8D2 GLTPD2 GMFG GMPPB GNAL GNB2 GNG2 GNL3 GOLGA1 GOLT1A GON4L GON7 GPALPP1 GPBP1 GPER1 GPHN GPI GPR108 GPR135 GPR141 GPR171 GPR18 GPR37 GPRIN3 GPX1 GRAMD1B GRAMD1C GRINA GRK4 GRK5 GRM8 GRPEL2 GSG1 GSK3B GSPT1 GTF2A1 GTF2F2 GTF2I GTF3A GTF3C2 GTPBP2 GTPBP3 GUCD1 GUCY1A2 GZF1 H1-2 H2AC8 H3C10 H3C3 H3C4 H4C3 H4C5 H6PD HABP4 HACL2 HBS1L HDAC5 HDAC7 HDLBP HEATR5B HECTD1 HECTD2 HELQ HELZ2 HEMK1 HENMT1 HERPUD1 HES1 HEXB HEXIM2 HEY2 HGH1 HHAT HHEX HINT1 HIP1 HIPK3 HIVEP1 HIVEP2 HLA-DMA HLA-DMB HLCS HMGA1 HMGB1 HMGXB4 HNRNPH1 HNRNPL HNRNPLL HNRNPM HNRNPR HNRNPUL2 HOOK2 HOOK3 HP1BP3 HS2ST1 HSF2 HSF2BP HSP90AA1 HSPA4 HSPA9 HSPD1 HSPH1 HVCN1 HYAL2 IARS2 ICA1L ID3 IDI1 IFIT1 IFIT3 IFIT5 IFNAR1 IFNGR2 IFNLR1 IFRD2 IFT140 IFT38 IFT54 IGF1R IGF2R IKZF2 IKZF3 IL10 IL12A IL15RA IL16 IL23A IL4 IL6R IL7 ING1 ING3 INHBB INSIG2 INTS13 INTU IPMK IPO11 IPO7 IPO8 IPPK IQCC IQGAP2 IRAG2 IRF2 IRF2BPL IRF4 ISCU ISG20 ISYNA1 ITGA4 ITGAE ITGAL ITGB3 ITGB7 ITM2B ITM2C ITPKB ITPKC ITPRID2 ITPRIP IWS1 JADE3 JAK1 JAK2 JAK3 JAM2 JAML JMJD6 JOSD2 KANK2 KARS1 KATNAL1 KBTBD8 KCNH4 KCNIP2 KCNK10 KCTD1 KCTD13 KCTD14 KCTD5 KCTD6 KDM1A KDM2B KDM3A KDM4A KDM7A KDM8 KHDRBS1 KHDRBS3 KHSRP KIAA1586 KICS2 KIF13A KIF21A KIF22 KIF2A KLC2 KLF12 KLF16 KLF3 KLHDC2 KLHDC4 KLHDC7A KLHDC8A KLHL15 KLHL6 KMO KMT2A KMT2B KRAS KRI1 KSR1 LACTB2 LAMP3 LANCL2 LARGE2 LARP1 LASP1 LAT2 LCA5 LCA5L LCN12 LDLRAD4 LDLRAP1 LEMD3 LGMN LHX2 LIAS LIMD2 LIMS1 LLGL1 LMBRD1 LMNA LMO4 LNPEP LONP1 LPCAT4 LRCH3 LRCH4 LRFN4 LRIG1 LRR1 LRRC14 LRRC28 LRRC32 LRRC4 LRRC57 LRRC8A LRRCC1 LRRFIP2 LRRIQ4 LSM5 LSP1 LTK LUC7L2 LY75 LY9 LYN LYSMD2 LZTFL1 MACO1 MACROD2 MADCAM1 MAEA MALT1 MAML2 MAN1A2 MAN2A2 MAP10 MAP1LC3B2 MAP3K1 MAP3K10 MAP3K14 MAP3K2 MAP3K5 MAP3K8 MAP4K1 MAPK1 MAPRE2 MATCAP1 MAX MBD3 MBD3L3 MBD4 MBP MBTD1 MCIDAS MCL1 MCM7 MCPH1 MCRIP1 MDM4 ME1 MECP2 MED11 MED13 MED13L MED15 MED25 MED26 MED27 MED31 MEF2A MEF2C MEF2D MEGF9 MEIG1 MESP2 METRNL METTL2B METTL9 MFF MFNG MFSD1 MFSD8 MGAT1 MGAT4B MGAT5 MGRN1 MIA MIF4GD MIMS1 MINK1 MIPEP MIS12 MKNK2 MKRN2 MKX MLST8 MLX MNT MOB3A MOK MON1A MORF4L1 MORN1 MOSPD1 MPHOSPH6 MPP7 MREG MROH1 MRPL14 MRPL16 MRPL17 MRPL36 MRPL39 MRPL49 MRPL55 MRPL58 MRPS23 MRPS25 MRPS31 MRPS35 MRTFA MSL2 MTA2 MTDH MTERF4 MTG1 MTG2 MTHFD2L MTHFS MTMR1 MTO1 MTPAP MTPN MTUS1 MTX3 MUL1 MX1 MX2 MXD3 MXI1 MYCBP2 MYCL MYL12A MYO1C MYO5A MYPOP MZB1 NAA16 NADK NAGA NAMPT NANOS1 NAPA NAPRT NCEH1 NCF2 NCF4 NCKAP1 NCKAP5L NCOA1 NCOR1 NDFIP1 NDUFA7 NDUFAF6 NDUFAF7 NDUFB6 NDUFC2-KCTD14 NDUFV2 NEDD1 NEDD9 NEK8 NELFA NELFB NELFCD NEO1 NET1 NEU1 NEURL2 NEURL4 NEUROG2 NEUROG3 NF1 NFAT5 NFIA NFIB NFKB1 NFKBIA NFKBID NFX1 NGLY1 NHLRC2 NIBAN3 NIPA1 NIPA2 NIPSNAP3B NKX3-2 NLRX1 NMD3 NME1 NME6 NOL4L NOTCH1 NPC1 NPM2 NPRL3 NPTX1 NR1H2 NR3C1 NR4A2 NRG4 NRROS NSA2 NSFL1C NSMAF NSMCE3 NT5C1A NTN4 NTNG2 NTPCR NUB1 NUCKS1 NUMBL NUP188 NUP37 NUP43 NWD2 NXF1 OFD1 OMA1 ORMDL3 OSBP OSBPL3 OSBPL8 OSBPL9 OXSM P2RY6 P3H3 PA2G4 PABIR1 PAFAH1B1 PAFAH2 PAICS PAM PAM16 PANK2 PAPOLA PAQR8 PARD6B PARP1 PARP12 PARP2 PARP4 PARP6 PARP8 PARS2 PATL1 PAX6 PBX3 PCDHGC4 PCGF1 PCGF3 PCMTD2 PCYT1A PDCD6IP PDE2A PDE4D PDE6D PDIA4 PDIA6 PDK1 PDP2 PDRG1 PDXP PEAK3 PEBP1 PEBP4 PECR PEDS1-UBE2V1 PEMT PER1 PEX2 PFAS PFKFB4 PFKM PGAP2 PGBD1 PGBD2 PGBD4 PGD PGGHG PGM2 PGS1 PHB1 PHF14 PHF19 PHF20 PHF20L1 PHIP PHTF2 PHYH PHYKPL PI4KA PIDD1 PIGM PIGP PIK3C2A PIK3C3 PIK3CA PIK3CG PIK3R1 PILRA PIM3 PIP4P2 PIP5KL1 PISD PITPNB PKN2 PKNOX1 PLCG1 PLCG2 PLEKHA1 PLEKHA2 PLEKHA4 PLEKHB2 PLEKHF2 PLEKHG1 PLEKHG5 PLGRKT PLK4 PLPBP PLPP5 PLSCR1 PLXNC1 PMFBP1 PMM1 PNN PNPLA6 PNRC1 POC1B POFUT2 POLA2 POLD1 POLH POLI POLQ POLR2A POLR2F POLR3E POLRMT POM121L2 POMGNT1 POMGNT2 POP5 POP7 PPA2 PPARGC1A PPCDC PPCS PPFIBP2 PPIA PPIL3 PPM1B PPM1K PPM1L PPP1R12A PPP2R1A PPP2R5A PPP2R5C PPP3CA PPP6R1 PPRC1 PPTC7 PPWD1 PRDM1 PRDM15 PRKAG1 PRKAR1B PRKRIP1 PRMT1 PRMT2 PROS1 PRPF39 PRPF40A PRPF40B PRPSAP2 PRR14L PRSS53 PRXL2C PSIP1 PSMA6 PSMB1 PSMB7 PSMB8 PSMB9 PSMC3IP PSMD11 PSMD2 PSME2 PSMG2 PSRC1 PTCH1 PTGES3 PTGR2 PTHLH PTK2 PTK6 PTP4A2 PTPDC1 PTPN12 PTPN2 PTPN6 PTTG1IP PUS10 PWP1 PWWP2B PYCR1 PYGB R3HDM1 RAB10 RAB11FIP1 RAB14 RAB1A RAB1B RAB20 RAB29 RAB30 RAB35 RAB5IF RABEP2 RABGAP1 RABGGTB RAD23A RAD23B RAD52 RAD54B RAI1 RALBP1 RANBP2 RANBP9 RAPH1 RARS1 RASA1 RASA2 RASAL3 RASGRF1 RASGRP3 RASSF3 RB1 RBM12 RBM15B RBM19 RBM28 RBM42 RBM47 RBM6 RBPJ RBSN RBX1 RCBTB2 RCHY1 RCL1 RCOR1 RCOR3 RERE RETREG3 REV1 REV3L REXO2 RFC2 RFESD RFFL RFK RFLNA RFNG RFTN1 RFWD3 RFX1 RGMB RGS1 RGS16 RGS3 RGS7 RHEB RHEX RHOG RIDA RILPL2 RIN3 RING1 RIOX1 RLF RMND5B RNASE4 RNASEH1 RNASEH2B RNF125 RNF144B RNF149 RNF166 RNF220 RNF34 RNF38 RNF44 RNH1 ROCK1 RORA RP2 RP9 RPL13A RPL3 RPL6 RPL8 RPS15 RPS16 RPS19BP1 RPS6KB2 RPS8 RRAGC RRM1 RRP12 RRP8 RSL1D1 RSPH14 RSRC1 RTN3 RTN4 RUFY3 RUNX1 RUNX3 RWDD1 RWDD2B S100A10 S100A13 SAFB SAMD4A SAMM50 SAP30BP SART1 SBF1 SBNO2 SCAF8 SCAMP2 SCAND1 SCAPER SCFD2 SCNN1G SCO1 SCO2 SDC3 SDE2 SDHAF3 SDHB SDK1 SDR39U1 SEC62 SELENOI SELENOS SELL SELPLG SEMA4D SENP1 SENP5 SERF2 SERINC5 SERTAD2 SESN1 SETD9 SF3B1 SF3B2 SF3B5 SFMBT1 SFT2D1 SFT2D3 SGCE SGK1 SGMS1 SGPP1 SH2B3 SH3BGRL2 SH3BP1 SH3GL1 SH3TC1 SH3YL1 SHARPIN SHISA3 SHISA8 SHKBP1 SHQ1 SIRPA SIRT6 SKA1 SKAP2 SKIL SLA SLC11A2 SLC12A6 SLC17A1 SLC17A5 SLC17A9 SLC18B1 SLC1A1 SLC1A4 SLC25A1 SLC25A11 SLC25A13 SLC25A20 SLC25A37 SLC25A38 SLC25A46 SLC26A2 SLC26A4 SLC2A1 SLC2A13 SLC2A4RG SLC30A1 SLC30A6 SLC30A9 SLC35A5 SLC35B4 SLC35D4 SLC35F5 SLC36A1 SLC37A1 SLC39A1 SLC39A13 SLC39A4 SLC3A2 SLC41A3 SLC43A3 SLC4A11 SLC4A5 SLC60A1 SLC60A2 SLC6A6 SLC71A1 SLC7A7 SLCO5A1 SLFN12L SLFN5 SLX4 SLX4IP SLX9 SMAD3 SMAD4 SMAP2 SMARCA2 SMARCD2 SMG6 SMG7 SMIM13 SMIM20 SMPD1 SMPD3 SMYD4 SNF8 SNRNP200 SNRPC SNRPE SNX15 SNX3 SNX30 SNX5 SOCS1 SOCS3 SOD2 SORBS1 SORL1 SORT1 SP140 SP7 SPACA3 SPAG4 SPATA18 SPATA2L SPATA4 SPEN SPIB SPINDOC SPRED2 SPRY4 SPRYD4 SPTY2D1 SRC SRCAP SREK1 SRI SRP19 SRP68 SRPK1 SRR SRSF5 SS18 SSB ST3GAL1 ST3GAL2 ST3GAL5 ST7 ST8SIA6 STAM2 STARD10 STARD3 STARD4 STARD6 STIM2 STK11IP STK17B STK32C STK39 STPG1 STX10 STX11 STX12 STX6 STX7 STXBP5 STYXL1 SUB1 SUN1 SUPT3H SUPV3L1 SYMPK SYNCRIP SYNE2 SYNGR3 SYT1 SYT14 SYTL3 SYVN1 SZRD1 TAB2 TACSTD2 TAF10 TAF1B TAOK1 TARBP1 TASOR2 TAX1BP3 TBC1D1 TBC1D10C TBC1D12 TBC1D13 TBC1D19 TBC1D2 TBC1D4 TBC1D5 TBC1D7 TBCD TBL1X TBL1XR1 TBL3 TBXAS1 TCAIM TCEA1 TCEA2 TCF25 TCF3 TCF7 TCIRG1 TCN2 TCTA TDP1 TDP2 TDRD3 TEC TEDC1 TENM4 TENT4B TENT5C TEPSIN TFAP2A TFB2M TFEB TG TGFBR2 TGIF1 THADA THAP1 THAP9 THEM4 THEMIS2 THG1L THOC1 THUMPD1 TIGD6 TIGIT TIMM10B TIMM13 TIMM50 TIMM8B TIMM9 TIPARP TJP2 TK2 TLE3 TLE4 TLE5 TLE6 TLL2 TLNRD1 TLR1 TMA16 TMED10 TMED4 TMED7-TICAM2 TMEM101 TMEM131 TMEM131L TMEM134 TMEM138 TMEM156 TMEM170A TMEM186 TMEM222 TMEM223 TMEM229B TMEM238 TMEM243 TMEM260 TMEM266 TMEM38A TMEM39A TMEM41B TMEM59 TMEM62 TMEM65 TMEM68 TMEM70 TMEM91 TMEM94 TMEM97 TMT1A TMTC1 TNC TNFAIP3 TNFAIP8 TNFRSF17 TNFSF14 TNIK TNIP2 TNPO2 TNRC6C TOMM20 TOP1 TOR1AIP1 TOR4A TP53BP2 TP53I11 TP53I13 TP53I3 TPGS1 TPI1 TPM4 TPR TRABD TRAF1 TRAF3IP3 TRAPPC12 TRAPPC5 TRAPPC6A TRAPPC6B TRAPPC8 TRIM14 TRIM33 TRIP12 TRIP4 TRIT1 TRMT2A TRMT44 TRMT61A TRNAU1AP TRNP1 TROAP TRPM7 TRPS1 TRPV3 TRRAP TRUB1 TSACC TSC2 TSEN2 TSFM TSLIG3A TSR1 TSR3 TSSC4 TTC38 TTC39C TTC4 TTLL12 TTLL9 TUBA8 TUBB4B TUBD1 TUBGCP2 TUBGCP6 TXLNB TXNDC11 TXNDC12 TXNL4A TYW5 UBA2 UBA5 UBALD2 UBAP2 UBASH3B UBE2B UBE2D2 UBE2E3 UBE2L3 UBE2R2 UBE3A UBE3D UBE4A UBN2 UBR4 UBR5 UBR7 UBTD2 UBXN7 UBXN8 UCKL1 UGGT1 UHRF2 UNC13D UNC45A UNK UPF1 UPP2 UQCC4 UQCC6 UQCR11 USF3 USP16 USP18 USP22 USP24 USP30 USP37 USP40 USP42 USP5 USP53 USPL1 UST UTRN VAMP1 VAMP3 VANGL1 VAV3 VDAC3 VDR VEGFA VGLL4 VIM VMA12 VPS13A VPS18 VPS36 VPS37C VPS8 VPS9D1 VTA1 VWC2 VWCE WAPL WDFY1 WDFY4 WDR31 WDR37 WDR4 WDR70 WFDC2 WHAMM WRAP53 WRAP73 WSB1 XKR6 XPNPEP3 XPO1 XPO6 XPOT XRCC1 XRCC2 XRCC5 XXYLT1 XYLB YARS1 YARS2 YEATS4 YIF1B YJU2B YTHDC2 YTHDF1 YTHDF2 ZBED5 ZBED8 ZBP1 ZBTB14 ZBTB2 ZBTB41 ZBTB45 ZC3H11A ZC3H12C ZC3H15 ZC3H18 ZC3H3 ZC3H7A ZC3HAV1 ZCCHC10 ZEB2 ZFAND4 ZFAND6 ZFAT ZFHX3 ZFP36L1 ZFP69 ZHX2 ZHX3 ZKSCAN2 ZMAT3 ZMIZ1 ZMYM1 ZMYM2 ZNF12 ZNF133 ZNF140 ZNF143 ZNF148 ZNF165 ZNF189 ZNF211 ZNF23 ZNF235 ZNF239 ZNF248 ZNF25 ZNF26 ZNF280D ZNF296 ZNF322 ZNF34 ZNF343 ZNF382 ZNF394 ZNF444 ZNF521 ZNF543 ZNF546 ZNF549 ZNF554 ZNF569 ZNF586 ZNF592 ZNF622 ZNF628 ZNF672 ZNF689 ZNF697 ZNF706 ZNF747 ZNF75A ZNF765 ZNF771 ZNF775 ZNF782 ZNF791 ZNF800 ZNF805 ZNF827 ZNF844 ZNF85 ZNF865 ZNRF1 ZPBP2 ZSCAN2 ZSWIM4 ZZEF1

Column: mmc5.xlsx-EBNA3abc-Unnamed_14
Genes (1694): AAAS ABCA1 ABCA12 ABCA6 ABCB4 ABCC1 ABCD2 ABHD15 ABHD17A ABHD4 ABHD6 ABL2 ABLIM1 ABLIM3 ABR ABRAXAS1 ACKR3 ACOXL ACSBG1 ACSF3 ACSS1 ACTN3 ACTN4 ACTR2 ACY3 ADA ADA2 ADAM10 ADAM17 ADAM19 ADAMTS6 ADAP1 ADCK1 ADCK2 ADCY3 ADCY4 ADCY7 ADGRG5 ADGRG6 ADHFE1 ADORA2A ADPGK ADRB2 ADSL AFF1 AFF3 AFG2A AGK AGPAT5 AHCY AHDC1 AHI1 AHNAK AIDA AIM2 AK5 AKAP13 AKIRIN2 AKR1B1 AKT2 ALDH3A2 ALDH3B2 ALDH5A1 ALDH7A1 ALG13 AMD1 AMFR AMPD2 AMPD3 AMZ2 ANAPC5 ANGPTL6 ANK1 ANKLE2 ANKRD13A ANKRD17 ANKRD28 ANKRD33B ANKRD44 ANKRD6 ANLN ANO10 ANP32E ANXA2R AOAH AP1S3 AP2A2 AP3M1 AP3S2 AP4B1 AP5S1 APBB1 APOBEC3H APOLD1 AQP3 ARAP2 ARFIP1 ARHGAP15 ARHGAP24 ARHGAP25 ARHGAP4 ARHGAP45 ARHGDIB ARHGEF18 ARHGEF2 ARHGEF25 ARHGEF7 ARID1A ARID2 ARID5A ARL14EPL ARL6IP6 ARMC2 ARMC7 ARMH1 ARMH3 ARNT2 ARPC2 ARPP19 ARPP21 ARRDC3 ARSG ASB2 ASPDH ASPHD2 ASPSCR1 ATF2 ATF3 ATF7 ATF7IP ATG16L2 ATG9B ATIC ATL2 ATN1 ATOH8 ATOSA ATP1A3 ATP2B1 ATP5MC2 ATP6V1E1 ATP6V1G1 ATP8A1 ATP8B2 AUTS2 B3GNT2 B3GNT4 BACH1 BACH2 BAG6 BANK1 BBS10 BBX BCAS4 BCL2A1 BCL2L1 BCL2L11 BCL9 BCOR BDH2 BFSP2 BHLHE40 BIRC2 BIRC3 BLCAP BLK BLM BLOC1S5 BMF BMP2K BRD4 BRSK2 BRWD1 BTBD1 BTLA BTN3A2 BUB1 BZW2 C10orf71 C10orf90 C11orf71 C12orf42 C15orf62 C16orf54 C17orf58 C19orf12 C1GALT1 C2CD5 C6orf62 CAAP1 CACNA1A CACNA1D CACYBP CALCB CALCOCO2 CALM1 CALM2 CALR CAMK2D CAMLG CAMP CAND1 CARS2 CASP7 CASP8 CAT CATSPERG CBFA2T3 CBL CBLB CBLL1 CCDC102A CCDC106 CCDC148 CCDC38 CCDC61 CCDC69 CCDC7 CCDC88B CCDC90B CCL17 CCL22 CCL23 CCL3 CCL3L1 CCL3L3 CCL4L1 CCM2 CCNT2 CCR1 CCR3 CCR5 CCR7 CCT4 CD164 CD19 CD1D CD200R1 CD22 CD276 CD28 CD2AP CD300A CD300LD CD37 CD38 CD4 CD40 CD53 CD72 CD79A CD79B CD81 CD82 CD86 CDC20B CDC42SE2 CDC73 CDCA7 CDCA7L CDH12 CDK14 CDKN1B CDRT4 CEACAM1 CEBPG CENPM CEP120 CEP128 CEP250 CEP43 CEP72 CEP76 CEP85L CEPT1 CERS1 CERS2 CFAP251 CFAP263 CFAP46 CHD1 CHEK1 CHI3L2 CHMP7 CHN2 CHST15 CIAO2A CIAO3 CIB1 CIC CIITA CILK1 CISD1 CISD2 CLCN3 CLCN4 CLDND2 CLEC17A CLEC2D CLEC7A CLIC3 CLMN CLPB CLTC CLVS1 CMPK2 CMTM3 CMTM7 CNBD2 CNDP1 CNIH4 CNKSR1 CNN2 CNOT3 CNOT6 CNOT6L CNPY3 CNR2 CNTRL COA1 COA7 COG4 COL9A2 COL9A3 COMMD1 COMMD10 COMMD3-BMI1 COMMD6 COPA COPE COQ2 COQ8A CORO2B COX16 COX20 COXFA4 CP CPA4 CPAP CPLX1 CPLX3 CPNE5 CR1L CRADD CREB5 CREG1 CREM CRLF1 CRTAP CRTC3 CRYGS CSK CTDSP1 CTLA4 CTNNA2 CTNNA3 CTNNB1 CTNNBL1 CTSB CTSC CTSZ CTTN CUEDC1 CUL2 CX3CL1 CXCR4 CXCR5 CYB561 CYB561A3 CYB5D2 CYB5R1 CYBC1 CYP2R1 CYP3A4 CYSLTR1 CYTH4 DAAM1 DAPL1 DARS1 DAZAP1 DBF4 DBNDD1 DBP DCAF12 DCLRE1A DDC DDHD2 DDI2 DDX21 DDX42 DDX6 DEF8 DEK DENND10 DENND1B DENND2A DENND2B DENND5A DET1 DFFB DGKA DGKD DGKG DGKQ DGLUCY DGUOK DHDDS DHDH DHFR2 DHRS9 DHX34 DIAPH1 DIDO1 DIPK2A DIPK2B DLG2 DLST DMD DNAAF3 DNAH10 DNAH14 DNAH17 DNAH7 DNAI7 DNAJB14 DNAJB2 DNAJB6 DNMT1 DNMT3B DNPEP DOCK10 DOCK11 DOCK2 DOCK4 DOCK7 DOK1 DOK4 DOK7 DPF1 DPH1 DPP8 DPYS DPYSL2 DRAM1 DRAM2 DTNB DTNBP1 DTWD2 DUSP3 DUSP5 DVL3 DYNC1LI1 DYNLRB1 E2F1 E4F1 EAF2 EBF1 ECE1 ECHDC1 ECI1 EFCAB5 EFEMP2 EFNA5 EGLN1 EGR2 EGR4 EHD1 EHD4 EHF EIF2B3 EIF3D EIF3H EIF4EBP1 EIF5 EIF5B ELF1 ELK3 ELL3 ELMO2 EML2 EML5 EML6 EMP1 ENC1 ENDOU ENHO ENTPD4 EPB41L5 EPB42 EPC2 EPHA4 EPHB1 EPHB4 EPM2A ERAP1 ERAP2 ERC1 ERICH6 ERLIN2 ERP44 ESF1 ESPL1 ESR1 ESYT1 ETFA ETFBKMT ETV6 EVI5 EVL EXOSC4 FADS3 FAM117A FAM162A FAM167A FAM174B FAM193A FAM53B FAM89A FAS FASTKD4 FBRSL1 FBXL17 FBXL5 FBXO40 FBXW11 FCER2 FCGRT FCMR FCRL1 FCRL3 FCRL4 FCRL6 FCRLB FDFT1 FDX2 FFAR1 FGF9 FGFR1 FGL2 FGR FIS1 FKBP1A FKBP5 FKBP7 FKBPL FLI1 FLT3LG FLYWCH1 FMNL3 FMO4 FN1 FNBP1 FNDC1 FNDC11 FOLR3 FOSB FOXD2 FOXJ2 FOXK1 FOXK2 FOXN3 FOXO3 FOXP1 FPGT-TNNI3K FRYL FSD1 FSD1L FSD2 FTL FUBP1 FURIN FUS FXN FZD3 GAA GAB1 GABRA6 GAD1 GADD45GIP1 GAK GALC GALNT10 GALNT3 GAPT GAPVD1 GAREM1 GAS2 GATAD2A GATM GBE1 GCH1 GCHFR GDI2 GGPS1 GIN1 GINM1 GLS GLT8D1 GMFG GNA13 GNAL GNAS GNAT2 GNAZ GNB1 GNB2 GNB5 GNG2 GNRH2 GORASP1 GORASP2 GPATCH2 GPBP1 GPER1 GPR141 GPR18 GPRC5A GRAMD1B GRAMD1C GRAMD2B GRAP2 GRK6 GSDME GSG1 GSN GSS GTF2I GTF3A GTPBP8 GUCA1A GUCA2B H1-3 H1-5 H2AC21 H2AZ2 H6PD HBD HDAC4 HDAC7 HDAC9 HDIP1 HEATR5A HEATR5B HEATR6 HECW2 HELZ HERPUD1 HES1 HEXB HEXIM1 HEY2 HHAT HHEX HINT1 HIRA HIVEP2 HK1 HLA-DMB HMGN4 HNRNPA1L2 HNRNPK HNRNPUL1 HOMER2 HOXC4 HPCAL1 HPF1 HPS5 HSP90AA1 HSP90B1 HSPD1 HSPG2 HTR3A HYCC1 ICAM1 ICAM3 ICAM5 ID2 IDH1 IDI1 IER5 IFI30 IFIT2 IFIT3 IFITM1 IFNA13 IFNLR1 IFT172 IFT57 IGF1R IGF2R IKZF2 IKZF3 IL10 IL10RB IL12RB1 IL16 IL18BP IL19 IL21R IL3 IL4I1 IL7R INHBA INO80B INPP5F INSC INTS10 INTS5 IPCEF1 IQCE IQCH IQGAP2 IRAG2 IRF2 IRF5 IRF8 ISCU ISG20 ITGA4 ITGAL ITGB2 ITGB3BP ITGB7 ITM2C ITPKB ITPR2 ITPRIP ITSN2 IVD IVL JADE1 JADE2 JAK1 JAK2 JAM3 JAML JMJD1C JSRP1 JUND KANK2 KANSL3 KAT2A KATNBL1 KBTBD8 KCNAB2 KCNJ1 KCNJ11 KCNN1 KCNN3 KCNQ5 KCTD1 KCTD20 KDM1B KDM2B KDM4B KDM4C KDM5B KDM7A KEAP1 KIAA0319 KIAA0513 KIAA0930 KIAA1191 KIAA1217 KIF16B KIF23 KLC1 KLF10 KLF12 KLF13 KLF3 KLF6 KLHDC7A KLHL14 KLHL2 KLHL24 KLHL27 KLHL29 KLHL3 KLRC1 KMT2A KMT2B KMT2C KMT5C KNL1 KNTC1 KPNB1 KYAT1 LAIR1 LAMP3 LAMP5 LARGE1 LARP1B LCN15 LDB1 LDLRAD4 LDLRAP1 LGI4 LGMN LGR6 LIG3 LIG4 LILRA2 LILRA4 LILRA5 LIMA1 LIMS1 LIN7B LIN9 LINGO3 LLGL1 LMAN1L LNPEP LONRF1 LPAR5 LPP LRCH1 LRIG1 LRP3 LRRC8B LRRC8D LRRIQ4 LRRK2 LSM8 LSP1 LTB LTBP1 LTC4S LUZP1 LY86 LY9 LYN LZTFL1 MACF1 MAD1L1 MADCAM1 MAGEF1 MAK MAL2 MAML3 MAN2A2 MAN2B2 MAN2C1 MAP1LC3B2 MAP2K3 MAP2K5 MAP3K1 MAP3K2 MAP3K7CL MAP3K8 MAP4K1 MAP4K2 MAP7D1 MAPK1 MAPK13 MAPK3 MATR3 MAVS MBLAC2 MBNL1 MBP MCM8 MCOLN2 MCTP2 MCUB MDM2 MECP2 MED13L MED23 MEF2C MEGF9 MELTF METAP2 METTL21A METTL3 MFAP1 MFN1 MFSD6 MFSD8 MGAT5 MGLL MGP MGRN1 MIA MICOS10-NBL1 MIDN MINDY2 MIPOL1 MKLN1 MKNK2 MLEC MLKL MMAA MME MNS1 MOB3A MPHOSPH6 MPLKIP MPV17 MPV17L2 MRPL33 MRPL34 MRPS25 MRPS28 MRPS31 MRTFA MS4A1 MS4A7 MS4A8 MSH2 MSI2 MT2A MTA3 MTCL1 MTCL2 MTF2 MTFP1 MTHFD2 MTMR12 MTMR6 MTPN MTSS1 MTUS1 MX1 MX2 MXI1 MYBL1 MYBL2 MYBPHL MYCBPAP MYH11 MYL12A MYL2 MYO18A MYO1F MYO5A MYO9B N4BP2 NADK NADK2 NAMPT NANOS1 NAPA NASP NAT10 NAT9 NAV2 NBL1 NBN NCAPD2 NCF2 NCF4 NCOA1 NCOA2 NCOA4 NCR2 NEDD4L NEDD9 NEIL1 NEU3 NEURL1 NEUROG2 NFATC2IP NFATC3 NFATC4 NFIA NFIB NFKBIA NFKBIZ NFYA NFYC NHSL1 NIBAN2 NIBAN3 NINJ1 NKRF NKX6-3 NLRC5 NLRP10 NME1 NME6 NOP10 NPAS2 NR1H2 NR3C1 NR3C2 NREP NRG4 NRL NRP2 NRXN1 NSD3 NSF NSFL1C NSMAF NSMCE1 NSMCE3 NSUN4 NTN4 NUB1 NUCB1 NUCLEOLIN NUGGC NUP43 OAT OCA2 OFD1 OLFML3 OR2AG2 OR9A4 ORC5 OS9 OSBPL3 OSBPL8 OTUD7A OXR1 OXSM P4HA2 P4HB PACS1 PAFAH1B2 PAPLN PAPOLG PARD6B PARK7 PARP1 PARP10 PARP12 PASK PATL2 PAWR PCBD2 PCBP2 PCDHGC4 PCGF2 PCNA PCNX2 PCYOX1 PDCD5 PDCD7 PDCL3 PDE4A PDE4C PDE7B PDIK1L PEX1 PFKL PFN1 PGAP1 PGGT1B PGK1 PHAF1 PHC1 PHC3 PHF12 PHF23 PHF8 PHIP PHLPP1 PHTF2 PIAS1 PICALM PIGG PIGT PIK3AP1 PIK3C2A PIK3C2B PIK3CD PIK3CG PIK3R1 PIK3R2 PITPNC1 PKM PKN1 PKNOX1 PKP4 PLA2G6 PLAC8 PLCB1 PLCB2 PLCG2 PLD3 PLD4 PLEC PLEKHA1 PLEKHA2 PLEKHG1 PLEKHH3 PLGRKT PLIN5 PLK3 PLPP1 PLPP3 PLPP4 PLSCR1 PLXDC1 PLXNA2 PLXNB2 PLXNC1 PMAIP1 PMFBP1 PMPCB PMVK PNOC PNPLA8 PNRC1 POC1A POLB POLD4 POLH POLN POLR1A POLR2H POMP POU2AF1 POU2F1 POU2F2 PPCDC PPEF2 PPFIBP1 PPFIBP2 PPIB PPIH PPIL3 PPM1G PPM1K PPM1L PPP1CA PPP1CB PPP1R12C PPP1R15B PPP1R3G PPP3CA PPTC7 PRAM1 PRDM10 PRDM11 PRDM15 PRDM2 PRDM4 PRICKLE1 PRIM2 PRKAB1 PRKACB PRKAR2B PRKCB PRKCZ PRKD3 PRKRA PRKRIP1 PRLR PRMT2IP PROC PROSER2 PRSS3 PSEN2 PSMA6 PSMB10 PSMB3 PSMC3IP PSPC1 PTCH1 PTCRA PTGS1 PTK2 PTOV1 PTP4A3 PTPN12 PTPN2 PTPN6 PTPN7 PTPRU PTTG1IP PUM3 QSOX2 QTGAL QTMAN QTRT2 RAB37 RAB3A RAB43 RAB6A RABEP2 RABGAP1 RABGAP1L RAD17 RAD23B RAD50 RAD54L RANBP3 RANBP9 RAPGEF3 RAPGEF6 RASA2 RASAL3 RASGEF1B RASGRF1 RASGRP1 RASGRP3 RASSF2 RBFA RBL1 RBM15 RBM47 RBPJ RCBTB2 RCC1 RCOR3 REEP1 RETREG3 RFFL RFTN1 RFX1 RFX7 RGCC RGL2 RGL4 RGS10 RGS19 RGS3 RHBDD1 RHBDD2 RHBDF2 RHEB RHEBL1 RHOBTB2 RHOG RHOH RHOQ RHPN1 RIN3 RINT1 RIPOR1 RIPOR2 RMDN1 RMND1 RNASEL RNASET2 RND1 RNF11 RNF144B RNF169 RNF186 RNF20 RNF220 RNF24 RNF34 RNF40 RNF41 RNF8 RP1 RP2 RPL13 RPL19 RPL29 RPP30 RPRD1A RPS6KA5 RPS9 RRAGD RRBP1 RRP12 RSL24D1 RUBCNL RUFY3 RUNX1 S100A10 S1PR1 SACM1L SACS SALL3 SAMD8 SAMD9L SAR1A SATB1 SAV1 SBF1 SCAF11 SCAI SCAMP3 SCP2 SDC3 SDCCAG8 SDK1 SEC14L1 SEC24A SECISBP2L SELPLG SEMA4A SEMA4D SEMA5B SEMA7A SENP7 SERBP1 SERGEF SERPINE1 SERTAD2 SESN1 SETD2 SETD7 SETD9 SFMBT1 SFR1 SFTPB SFXN5 SGCE SGK1 SH2D7 SH3BGR SH3GLB1 SH3TC1 SHANK2 SHISA5 SHQ1 SIDT1 SIDT2 SIGLEC14 SIGLEC5 SIGLEC6 SIN3A SINHCAF SIPA1L3 SIRPB1 SIRPB2 SIT1 SIX1 SKAP2 SKIL SLA SLC18B1 SLC1A2 SLC1A4 SLC25A12 SLC25A15 SLC25A20 SLC25A25 SLC25A29 SLC25A38 SLC25A46 SLC26A4 SLC27A2 SLC2A1 SLC2A5 SLC2A8 SLC35D4 SLC35E1 SLC36A1 SLC39A10 SLC39A8 SLC41A2 SLC43A3 SLC44A1 SLC44A2 SLC46A3 SLC5A6 SLC66A3 SLC6A6 SLC71A1 SLC7A6 SLC7A7 SLCO3A1 SLCO4A1 SLFN5 SLX4 SMARCA4 SMARCD2 SMCHD1 SMG6 SMG7 SMIM13 SMIM30 SMIM9 SMKR1 SMPD1 SMYD2 SMYD4 SMYD5 SNAI1 SNAPC4 SNCB SNED1 SNRNP200 SNTB2 SNUPN SNX10 SNX17 SNX5 SNX8 SOAT2 SOCS5 SORBS1 SORL1 SORT1 SOX30 SP100 SP110 SP140 SP3 SP4 SPAG4 SPAG8 SPATS2 SPHK2 SPMIP2 SPN SPPL3 SPRED1 SPRED3 SPTBN1 SPTBN2 SPTLC3 SRBD1 SREK1 SRI SRSF10 SRSF6 SRSF8 SS18 SSBP2 SSH1 SSH2 SSUH2 ST3GAL1 ST3GAL5 ST3GAL6 ST6GAL1 ST6GALNAC4 ST7 ST8SIA4 STAMBPL1 STARD13 STAT1 STAT2 STAT6 STIM1 STIM2 STK17B STK4 STPG1 STRN STX11 STX6 SUB1 SUCLG1 SUPT3H SUSD1 SWAP70 SYK SYNCRIP SYNE1 SYNE2 SYNE3 SYNRG SYPL1 SYS1 SYTL3 SYVN1 SZRD1 TAB1 TACC1 TACR2 TAF1B TAF5L TAGAP TAL2 TATDN3 TBC1D1 TBC1D10C TBC1D19 TBC1D2 TBC1D22A TBCD TBL1XR1 TBPL1 TC2N TCEANC TCEANC2 TCF15 TCF7 TCP11L2 TCTN1 TDRD3 TECPR1 TEDC1 TENM4 TERT TESK2 TESPA1 TET3 TEX261 TEX9 TFEB TG TGFBR2 TGIF1 THADA THAP8 THEMIS2 THNSL2 TIMM10 TIMM8B TIPARP TIPIN TJP1 TJP2 TK2 TLE1 TLE3 TLE4 TLE5 TLK1 TLNRD1 TLR1 TLR7 TM2D1 TM9SF3 TMBIM1 TMC4 TMC6 TMC8 TMEM123 TMEM131 TMEM131L TMEM140 TMEM145 TMEM154 TMEM174 TMEM185B TMEM192 TMEM229B TMEM237 TMEM243 TMEM37 TMEM41B TMEM87B TMPRSS3 TMSB4X TMT1A TMX3 TNFAIP3 TNFAIP8 TNFRSF17 TNFRSF1A TNFSF15 TNFSF8 TNIP1 TNIP2 TNKS TNPO1 TNRC6B TP53BP1 TP53I11 TP63 TPD52 TPGS2 TRABD TRABD2A TRAF1 TRAF3IP3 TRAF5 TRAK2 TRAPPC10 TRAPPC2 TRAPPC8 TRIB1 TRIB3 TRIM22 TRIM23 TRIM38 TRIM5 TRIM56 TRIM8 TSACC TSPAN14 TSPAN3 TTLL11 TUBA1A TUBA4A TUBA8 TXLNG TXNDC5 TYMS UBE2E3 UBE2F UBE2H UBE2Q2 UBE2V1 UBE4B UBL7 UBP1 UBTF UBXN2A UBXN7 UCP2 UGP2 UGT8 UHRF2 UMODL1 UNC119 UNK UPF3A UPP2 UQCC1 UQCR11 URB2 URI1 USP18 USP22 USP24 USP25 USP36 USP40 USP7 USP8 USP9X USPL1 UST UTP3 UTRN VAPA VARS2 VAV1 VAV3 VCPKMT VDAC2 VHL VIM VMP1 VNN2 VOPP1 VPS13C VPS13D VPS39 VRK1 WDFY4 WDR1 WDR31 WDR4 WDR54 WIPF1 WNK2 WNT2B WRAP73 WWC1 XRRA1 XXYLT1 YARS1 YBX3 YPEL5 ZBP1 ZBTB1 ZBTB14 ZBTB16 ZBTB18 ZBTB6 ZBTB7B ZC3H12D ZC3HAV1 ZCCHC24 ZEB2 ZFAND2B ZFAT ZFR ZFTA ZMIZ1 ZMYM1 ZNF101 ZNF184 ZNF22 ZNF276 ZNF281 ZNF292 ZNF326 ZNF366 ZNF480 ZNF497 ZNF507 ZNF575 ZNF581 ZNF608 ZNF622 ZNF680 ZNF700 ZNF706 ZNF740 ZNF76 ZNF763 ZNF799 ZNF827 ZNF831 ZNRF2 ZP3 ZSWIM7 ZZZ3
